Paper: PMC2440813
Gene lists read by software from the paper's tables and supplementary files (Rummagene). Names were converted to human gene symbols, whatever the organism studied; row order is not kept.

Column: pone.0002633.s002.xls-Table2-Table_S2_Commercial_ELISA_Reagents_and_Conditions
Caption: conducted on serum with the exception of SPP1 which was conducted using plasma-EDTA. See **Table S2**  Detailed assay characteristics and conditions for commercial ELISAs.(0.01 MB XLS)  Click here for additional data file
Genes (11): AMH, BMP7, CHI3L1, EPCAM, IGF2, IL13RA2, LCN2, MIF, MMP7, PRL, SPP1
